Gene lists read by software from the paper's tables and supplementary files (Rummagene). Names were converted to human gene symbols, whatever the organism studied; row order is not kept.

Genes (11): NFE2, FLI1, SOX2, RUNX1, GAPDH, ITGB3, ZFPM1, TPO, NANOG, POU5F1, GATA1
Column: 13287_2018_926_MOESM1_ESM.docx-0-Gene
Caption: H**1**  Additional Information. Additional Figure Legends, Additional Experimental Procedures, Additional Tables S1–S3, and Additional References. (DOCX 44 kb)

Paper: PMC6050740
